Paper: PMC5740525
Gene lists read by software from the paper's tables and supplementary files (Rummagene). Names were converted to human gene symbols, whatever the organism studied; row order is not kept.

Column: js-01-12-1507.nxml--Gene
Caption: individuals (Fig. 1A). The cumulative frequency of rare nonsynonymous SNVs differed markedly between genes (**Table 2**)  Gene-Level Estimates of Cumulative Rare Nonsynonymous SNV Carrier Frequencies in the Control CohortPopulation Frequency (%)CHD7NF1GNASKIF1BRETARMC5EPAS1CASRFHVHLaGHRPRLRPHEXbSDHAKAL1bEGLN1aGATA3MEN1KCNJ5GPR101bFGF23AIPTHRBTHRA_2cSDHBCDKN1BCDC73TMEM127aCDKN2BTHRA_1cPRKAR1AGNA11CDKN1ASDHAF2SDHDCDKN2CSDHCMAXAP2S1
Genes (31): AIP, AP2S1, ARMC5, CASR, CDC73, CDKN1A, CDKN1B, CDKN2B, CDKN2C, CHD7, EPAS1, FGF23, FH, GATA3, GHR, GNA11, GNAS, KCNJ5, KIF1B, MAX, MEN1, NF1, PRKAR1A, PRLR, RET, SDHA, SDHAF2, SDHB, SDHC, SDHD, THRB

Column: js-01-12-1507.st1.docx-1-Gene
Genes (38): AIP, ANOS1, AP2S1, ARMC5, CASR, CDC73, CDKN1A, CDKN1B, CDKN2B, CDKN2C, CHD7, EGLN1, EPAS1, FGF23, FH, GATA3, GHR, GNA11, GNAS, GPR101, KCNJ5, KIF1B, MAX, MEN1, NF1, PHEX, PRKAR1A, PRLR, RET, SDHA, SDHAF2, SDHB, SDHC, SDHD, THRA, THRB, TMEM127, VHL

Column: js-01-12-1507.st1.docx-2-Gene
Genes (37): AIP, ANOS1, AP2S1, ARMC5, CASR, CDC73, CDKN1A, CDKN1B, CDKN2B, CDKN2C, CHD7, EGLN1, EPAS1, FGF23, FH, GATA3, GHR, GNA11, GNAS, GPR101, KCNJ5, KIF1B, MAX, MEN1, NF1, PHEX, PRKAR1A, PRLR, RET, SDHA, SDHAF2, SDHB, SDHC, SDHD, THRB, TMEM127, VHL

Column: js-01-12-1507.st1.docx-3-Unnamed_0
Genes (11): CDC73, CDKN1B, MEN1, NF1, PRKAR1A, RET, SDHA, SDHAF2, SDHB, SDHC, SDHD

Column: js-01-12-1507.st1.docx-4-Gene
Genes (31): AIP, AP2S1, ARMC5, CASR, CDC73, CDKN1A, CDKN1B, CDKN2B, CDKN2C, CHD7, EGLN1, EPAS1, FGF23, FH, GATA3, GHR, GNA11, GNAS, KCNJ5, KIF1B, MAX, MEN1, NF1, PRKAR1A, PRLR, RET, SDHAF2, SDHB, SDHC, SDHD, THRB

Column: js-01-12-1507.st1.docx-5-Gene
Genes (36): AIP, ANOS1, AP2S1, ARMC5, CASR, CDC73, CDKN1A, CDKN1B, CDKN2B, CDKN2C, CHD7, EGLN1, EPAS1, FGF23, FH, GATA3, GHR, GNA11, GNAS, KCNJ5, KIF1B, MAX, MEN1, NF1, PRKAR1A, PRLR, RET, SDHA, SDHAF2, SDHB, SDHC, SDHD, THRA, THRB, TMEM127, VHL

Column: js-01-12-1507.st1.docx-6-Gene
Genes (5): CDC73, MEN1, NF1, RET, VHL

Column: js-01-12-1507.st1.docx-7-Gene
Genes (6): MEN1, RET, SDHB, SDHC, SDHD, VHL
